Paper: PMC8371899
Gene lists read by software from the paper's tables and supplementary files (Rummagene). Names were converted to human gene symbols, whatever the organism studied; row order is not kept.

Column: 12903_2021_Article_1761.nxml--Gene_symbol
Caption: the respective primer pair (7.5 pmol, 0.75 µl—3.75 pmol/primer) and 5.25 µl nuclease-free H2O (T**1**)  RT-qPCR primer sequences for reference genes (TBP, RPL22, PPIB) and target genesPPIBRPL22IL-6PTGS-2TBPTNFOPGRANKLNOX-4
Genes (7): IL6, PPIB, RPL22, TBP, TNF, TNFRSF11B, TNFSF11
